Paper: PMC9277256
Source: Rummagene, which extracts columns of genes from supplementary tables. Genes are given as human symbols even where the study used another organism, and not in the table's order.

Column: CAS-113-2472-s001.xlsx-Sheet1-Unnamed_6
Caption: variants in the diagnosis and relapse samples, respectively, but no mutations were shared (Table **S1**)  Table S1  Click here for additional data file
Genes (30): ARHGEF33 ASB10 CACNA1S CRYBB2 CSTF2T DDIT4 EPHA7 GARIN4 HCN3 HJV INTS6 KNTC1 LRRC56 NBAS NGLY1 PAX5 PCDH8 PKD1L1 PNPLA6 PTPRD SKIDA1 SLC71A1 SOCS5 SUSD2 TNXB TUBAL3 VAV2 WNT10A YTHDC1 ZSCAN20
